Paper: PMC3496044
Gene lists read by software from the paper's tables and supplementary files (Rummagene). Names were converted to human gene symbols, whatever the organism studied; row order is not kept.

Column: v1.xml-Table_1-HGNC_Abbreviation
Genes (5): B4GALT1 CMAS MGAT2 NANP ST6GAL1
